Gene lists read by software from the paper's tables and supplementary files (Rummagene). Names were converted to human gene symbols, whatever the organism studied; row order is not kept.

Genes (22): ACO2, AFG3L2, AOX1, CISD2, DNM1L, FIS1, MFF, MFN1, MFN2, MIEF1, MIEF2, NEFH, OMA1, OPA1, OPA3, PMPCA, RTN4IP1, SLC25A46, SPG7, TMEM126A, WFS1, YME1L1
Column: 13024_2021_431_MOESM1_ESM.docx-0-Gene
Caption: of the individuals included had a molecular diagnosis after screening for pathogenic variants in OPA**1**  Additional file 1: Supplementary Table 1. Targeted sequencing panel of ION genes and genes involved in mitochondrial dynamics

Paper: PMC7905578
